Paper: PMC12660296
Gene lists read by software from the paper's tables and supplementary files (Rummagene). Names were converted to human gene symbols, whatever the organism studied; row order is not kept.

Column: DataSheet1.pdf-0-UBE2C
Genes (16): NDC80, KIF2C, BIRC5, MYBL2, CCNB1, MKI67, EXO1, UBE2T, CEP55, CENPF, CDC20, CCNE1, RRM2, MELK, PTTG1, ANLN
